Paper: PMC6651514
Gene lists read by software from the paper's tables and supplementary files (Rummagene). Names were converted to human gene symbols, whatever the organism studied; row order is not kept.

Column: fphar-10-00798.nxml--Gene_Symbol
Caption: the QUE-treated cells compared with the untreated cells are listed in Tables 3 – **6**  The top 20 up- and down-regulated mRNAsRP11-385D13.1CTD-2410N18.5CXCL8IL1RL1EFCAB8ACRCPAPPA2TUSC3EID3MMP1AADACCYP4F3TCF19SLC6A12C19orf38DNAH12F2RL2LCTTFRP3-509I19.11MAGEA6TNFSF12-TNFSF13ANK1PRR15LBAG6CD79BKRT20HLA-DRB1AZGP1TTYH1APOBEC3GTNFRSF6BPPP1R1BS100A4SMIM5BST2PTGDSTRIM29LRG1CLIC3
Genes (37): AADAC ANK1 APOBEC3G AZGP1 BAG6 BST2 C19orf38 CD79B CLIC3 CXCL8 CYP4F3 DNAH12 EFCAB8 EID3 F2RL2 GCNA HLA-DRB1 IL33R KRT20 LCT LRG1 MAGEA6 MMP1 PAPPA2 PPP1R1B PRR15L PTGDS S100A4 SLC6A12 SMIM5 TCF19 TF TNFRSF6B TNFSF12-TNFSF13 TRIM29 TTYH1 TUSC3
